Gene lists read by software from the paper's tables and supplementary files (Rummagene). Names were converted to human gene symbols, whatever the organism studied; row order is not kept.

Genes (630): ENPP4, SLC30A1, GBP5, TMEM43, DPCD, GHITM, SMPD2, STX8, FBXL20, ALG10, SFXN1, HEXB, VANGL1, COPS2, RAB28, GANAB, HAUS6, MCMBP, SLC25A20, UBL3, GNPAT, TUBGCP3, CD63, CDIPT, PIGU, NCDN, YY2, CYB561D2, TMC6, ZNF532, SLC38A9, PRICKLE3, EML1, NOC2L, MYH14, SLC2A1, SNX25, BCAP29, EIPR1, ALDH16A1, AGTRAP, NCEH1, ERG28, NDUFB8, CLTCL1, STX5, SLC29A1, GRK2, CHST11, CEMIP2, INPP5A, ATL2, ARL6IP1, CNP, CCT2, TNFRSF25, ANAPC5, COXFA4, SUN1, BOP1, UBQLN1, SOS1, RHEB, RHBDD1, KRTCAP2, FKBP8, SUPT16H, SLC1A4, CD81, RAP2C, TBL1XR1, PRKACA, PVR, UBE2O, BCL2, SGTA, RIOX2, COMMD3, SCAMP1, GIMAP2, APOL2, ICAM2, HACL2, ZNF527, ERGIC2, TRAPPC8, FBXO30, RAB3GAP1, PDHA2, CDC16, ACAP1, ZNF35, ARL6IP6, DNAJC11, STT3B, FRYL, RAB7A, SCAMP4, LAMP1, CLDND1, CANX, RAB9A, RMP64, PLIN2, CERS5, CEP85L, WDTC1, C1GALT1C1, CHCHD5, PEX11B, RDH11, KCNN4, SEC61B, DCAF8, MAGT1, DNAJC3, FXR2, IPO8, ITGB1, CD53, CYB561A3, SARAF, AGK, TIMM44, TMEM209, HARS1, STX18, LMBRD1, ELOVL1, NDFIP2, FASTKD4, LMF2, EVI2B, BAX, VAMP2, NDUFB1, MICOS13, TMED4, BTAF1, SELENOI, CD44, SERINC1, PRRC1, SEC61G, ATAD3B, RAF1, ERO1A, CAPZB, TIAM1, TSPAN31, PIP4P1, TOMM20, POLDIP2, ITGB2, RTN3, ZDHHC5, APOL3, TMEM256, PSMD10, ABCB7, IST1, PUM2, RAB40C, LMBRD2, TNPO3, RAB3GAP2, ACAA1, IPO11, FDFT1, ECI1, ICOS, HIBCH, RABAC1, TMEM201, MICAL1, ZC3HAV1, DYNC1I2, MRPL37, GOLGA7, NCAPD3, SLC35B1, KIF4B, HAUS5, CYP51A1, GM2A, RMDN3, PFKM, KIF5C, RPAP1, TMEM50A, PEX13, EVL, MT-CYB, ACP2, NFATC2IP, NAP1L4, PSEN1, VDAC2, COX15, FN3KRP, SLC7A5, CAB39L, TMX1, LRRC59, PRKDC, UTP15, APOB, SELENOS, TMEM222, RHOA, C18orf32, KDELR1, CD69, ARRB2, NAP1L1, TMEM214, MT-ND4, NRAS, TOP3B, CERS2, TBCE, SEC63, TMUB1, HRAS, RHBDF2, NSDHL, RHOH, CD7, SYVN1, PLSCR3, SDHD, RAP1B, ZFAND2B, DNAJA4, GPR108, TMED5, CMTR2, COMMD7, CKAP4, GPAT4, QNG1, TMEM184C, RAB21, UBR7, STK39, ATXN10, ICAM3, BST2, SLC75A1, TSPAN14, SLC16A1, DNAJA2, STRBP, GBE1, SLC43A3, TMEM167A, TMBIM1, ALG1, SUCLA2, NBEAL2, RHOC, SMIM13, ITGAL, SYNGR2, GNG5, PKMYT1, MED16, ATP1B3, IFITM1, TMEM65, CDC42, TMEM165, WDR3, SCAMP2, GGT1, PPP2R5C, EHBP1L1, TPM4, ITGA4, ERMP1, CMTM6, PTP4A2, SCAMP3, GOSR2, CAPN3, LPCAT1, ELMO1, RAB43, SFT2D2, FAM219A, ATP6V0A2, SLC61A1, ULK3, ACOX3, TMEM97, HVCN1, MRPL50, TECR, TMBIM6, DDRGK1, LMNB1, MTCH1, RABGAP1, XPO1, DHCR24, UBXN4, TIMM10, APTX, RAP2B, MGST2, SLC5A3, GNGT2, TCIRG1, FLOT1, SERINC3, MICAL2, CEP85, SLC25A13, DNAJA1, CCR7, RAB2A, CD151, MCRIP2, ZNF729, PTPRCAP, LPCAT3, MTOR, RARS1, DNAJC1, ICMT, BAG6, LAPTM5, ZDHHC3, RAB1B, RETREG2, NEK9, ATP6V1C1, GNG8, TMX3, DLAT, ALG11, PMPCA, DPM3, SLC25A40, PHKB, SDHC, LEPROTL1, VMP1, MT-CO3, PTRH2, KDSR, ALG8, CLPTM1L, ABHD16A, AMFR, STX7, ALG9, EIF3E, SLC15A4, RFT1, ILF2, ECI2, RAB11A, ADPRS, CMTM7, GNA13, WDR59, SYPL1, TOMM40, POLR1A, LAMP2, FOCAD, MAP2K2, TFRC, SLC25A10, GBP2, TM9SF4, RHOB, ATAD3A, TRIM59, ZNF273, VPS39, RALA, STARD3NL, CD5, FRG1, TSPO, CD47, SELPLG, REEP4, DCPS, AGPAT3, ALDH1B1, AUP1, SLC25A19, RRAS2, SNAP23, SIGMAR1, TBK1, RAB18, GNG10, CD200, ABHD12, RAB34, RRM1, RAB3D, ADD1, PSME3, ASF1A, ZNF786, YIPF3, MTCH2, CPT1A, SLC35B2, ABHD10, SRPK1, TMEM70, TMEM41A, BRI3BP, ACSL5, ATG9A, S1PR4, PRPSAP1, NUP35, PEX19, SLC16A7, RHOG, PSTPIP1, TAP1, TMEM41B, SLC12A6, SRPRB, GDE1, YKT6, SEC23B, TMEM87A, RHBDD2, SCP2, INTS11, SLC3A2, ALG3, ATP5F1C, FAM162A, PTGES2, YIPF5, MAGED1, KPNA1, HSD17B4, WASHC5, TMEM205, COX20, MYADM, HMOX2, ST6GAL1, OSBPL11, CD38, SUZ12, H6PD, M6PR, DPAGT1, CD3D, TIMM23B, ALDH9A1, NRDE2, SQOR, TMEM245, TMEM147, RTN4, RAB19, SLC16A3, ACSL3, RGS19, CNIH1, LAMTOR1, TBC1D2B, UQCR10, HADH, SLC44A2, MAPKAPK3, CXCR3, TRRAP, MT-CO1, MAVS, OCIAD1, TMED7, PTP4A1, SPCS1, RAB8B, STRADA, RAB33A, AAMP, MPZL1, RAB4B, PCBP1, DPY19L1, PLSCR1, SLC44A1, ATP11A, KRAS, NRM, NT5C2, SPDL1, FBXO11, ZAP70, PRPF38B, STK11, MGST3, ATP2A2, CPT2, RETREG3, NUP107, GBP1, RAC1, CD82, SLC38A5, ZDHHC6, RAB33B, CENPF, GK, VDAC3, VDAC1, NIPSNAP1, INF2, LEMD3, PRAF2, SLC25A22, SUMF1, KIF21A, COMT, RAB27A, SEC11A, GNG2, RAB14, RAB8A, BROX, BAK1, MMGT1, CYB5R3, ACOX1, MON2, RAB6A, EPHX2, ARMH3, DPP4, RALB, SLC38A2, C3, GPSM3, EBP, PPAN, VKORC1, ENDOD1, PPP1R16B, DHCR7, KDELR2, USF3, FAH, REEP5, RUFY1, MYBBP1A, SACM1L, USP14, RAC2, GNAI2, RFC5, ACOT8, VIRMA, PEDS1, NDUFB10, ABCB6, RAB10, ACOT2, ZDHHC20, ATP11B, VAMP8, SIT1, TM9SF1, ZWILCH, SLC19A1, NPC1, CD37, USP27X, TRPV2, CYB5B, CPEB3, ADAM10, MINK1, TNFRSF4, SEC62, MT-ND5, SLC1A5, ADCY7, LMNB2, LRRFIP1, RAB2B, IPO9, DBT, RAP2A, GTF2I, EMP3, NRBP1, PPP3CB, ANKZF1, HMGCL, WDR48, ARFIP1, CD74, MGME1, LCK, MIEN1, STS, NAA35, TMEM123, HACL1, SLC2A3, MYH8, RAB24, SYNE2, LITAF, MLST8, F11R, TRAM1, DNAJC5, STX11, TYSND1, PCYOX1, HLA-C, NSMCE1, PAICS, ALG5
Column: 12915_2025_2345_MOESM2_ESM.xlsx-Table_S1-Unnamed_1

Genes (7): GNG4, RAB28, RHOH, CRACR2A, PTP4A1, GNG12, GBP1
Column: 12915_2025_2345_MOESM2_ESM.xlsx-Table_S8-Unnamed_5; 12915_2025_2345_MOESM3_ESM.pdf-3-Unnamed_2

Genes (25): RAC1, CDC42, RAB10, RAB5A, RAB1A, RHOA, RAB7A, RAC2, RAP1B, GNG5, RAB27A, GBP1, RAB5C, RAB1B, RALB, RHOB, RAB14, RAB6A, RAB2B, RAB2A, GNG8, RAB21, GBP2, RAP1A, GNG2
Column: 12915_2025_2345_MOESM2_ESM.xlsx-Table_S9-Unnamed_8

Genes (50): RAC2, RAB21, MIEN1, RAB2B, RAB8A, DPCD, RRAS2, RAB18, ULK3, RAB6A, CDC42, RHOH, RAB28, RAB29, RAB10, GBP5, RAP2A, RALB, RAB5C, YKT6, RAB5A, RAB1B, LMNB1, RAB14, BROX, PEX19, RAB1A, CNP, RHOC, RAP2C, RHEB, RHOA, LMNB2, RHOG, GBP2, RAP2B, RHOB, DCAF8, RAB2A, UBL3, CENPE, RALA, RAB5B, RAP1B, RAB38, RAB7A, RAC1, RAB3D, RAP1A, RAB43
Column: 12915_2025_2345_MOESM2_ESM.xlsx-Table_S10-Unnamed_2

Genes (22): TMEM123, SMIM13, VAMP8, SEC61G, UQCR10, TMEM43, MT-CO1, PRRC1, HADH, UBQLN1, ARFIP1, SEC61B, COXFA4, VAMP2, MT-CO3, PEX13, APOL2, NDUFB1, SIGMAR1, MMGT1, ATP5F1C, MICOS13
Column: 12915_2025_2345_MOESM3_ESM.pdf-1-Unnamed_1

Genes (46): RABGAP1, LMNB2, GBP1, DCAF8, NAP1L4, PEX19, LMNA, WDTC1, PTP4A2, GNGT2, RHOH, INF2, EHBP1L1, RAP2C, RHEB, MAPKAPK3, PRICKLE3, FAM219A, ZFAND2B, EIF1, KRAS, RRAS2, CEP85L, ULK3, RAP2A, DPCD, CEP85, EHBP1, NRAS, NAP1L1, SPDL1, YKT6, CENPF, DNAJA1, HRAS, DNAJA2, WBP2, RAB28, RIC1, BROX, SPART, LRRFIP1, PTP4A1, APOL3, DNAJA4, LMNB1
Column: 12915_2025_2345_MOESM3_ESM.pdf-2-Unnamed_1

Paper: PMC12315405
